Gene lists read by software from the paper's tables and supplementary files (Rummagene). Names were converted to human gene symbols, whatever the organism studied; row order is not kept.

Genes (13): ATM, OCRL, EFTUD2, CHD8, MAK, NSD1, RPL11, ETFB, ZEB2, OFD1, SLC26A3, USH2A, DEPDC5
Column: 41436_2020_Article_749.nxml--Gene
Caption: In this study, 8753/38,87**1**  Reported pathogenic mobile element insertions (MEIs)ATMBRCA2aCHD8DEPDC5EFTUD2ETFBMAKNSD1OCRLOFD1RPL11SLC26A3USH2AZEB2

Paper: PMC7200591
